Paper: PMC7063758
Gene lists read by software from the paper's tables and supplementary files (Rummagene). Names were converted to human gene symbols, whatever the organism studied; row order is not kept.

Column: 12957_2020_Article_1820.nxml--Primer
Genes (5): SEPTIN7 GAPDH RWDD4 SDHC SFN
